Paper: PMC3281560 (part 1 of 2)
Source: Rummagene, which extracts columns of genes from supplementary tables. Genes are given as human symbols even where the study used another organism, and not in the table's order.

Column: NIHMS339341-supplement-5.xls-bortezomib_downreg-Supplementary_Data_4_Downregulated_Genes_in_Bortezomib-resistant_Clones_values_are_log2_ratios_between_clone_RPKM_and_HCT-116_RPKM
Genes (352): COX8A, ELOB, SSNA1, PRDX2, NDUFB9, RPS7, RPL14, KRT32, PXDN, IGFBP2, TUBA1A, MZT2B, H2AZ1, CYP24A1, SLIRP, DNLZ, RPS28, PSMB6, ATP6V0C, H4C1, CHCHD10, PPP1R14B, HSP90AB1, METRN, PALM3, ATP5MK, CENPM, MYDGF, MRPL41, CTXN1, USP9Y, RACK1, PPIAL4C, BOLA2, TRMT112, FTL, DDX3Y, MRPS34, DEFB105B, RPL17, TTC22, TOMM7, UQCRH, SLC27A5, COX6C, SNRPD2, RPS10, CBX2, MT2A, C12orf57, ATAD3A, RRM2, NDUFA3, CORO1A, NDUFA13, COMMD4, CRIP1, MDH2, RPS13, SNRPG, MRPS24, NHP2, COX6B1, RPL10A, TPI1, SLC43A3, ATP5F1E, RPSA, TONSL, ADIRF, GNB3, BOP1, RPL39L, PSMB1, IL32, RPS29, FUS, LOC391322, COX7C, PSMC3, RPL41, KCTD12, RPL36, RPLP2, PFN1, MIF, UQCRHL, ICAM1, NME4, HNRNPCL1, EEF1D, RECQL4, NME1, PSMB3, EXOSC4, SNRPF, H3-5, RPL10, UQCC3, OAZ1, RPL39, RPL12, SPC24, PPIAL4G, NDUFS6, RPS25, EEF2, RPL7, RPS18, PGAM4, RPL35, RPL10L, TMA7, FZD1, SNRNP70, PPIAL4A, RPS12, UQCC2, PRDX1, KRT19, PPIAL4E, ENO1, ANP32D, GAPDH, RPL31, TMEM258, SF3B5, MRPL12, UBE2S, NDUFB1, FAU, PGAM5, BOLA2B, RPS4Y2, RPL11, DPM3, NDUFAF8, IFITM3, H2AC4, POLR2I, ABTB3, NMU, PSMD2, S100A6, TUBB, RPL8, RPL19, NME2, NDUFB7, COX6A1, S100A10, EEF1A2, ADISSP, RPL26, RPL36AL, UBE2M, XRCC6, WDR4, RPS8, COPS9, HSP90AA1, PPIAL4D, RPL18A, ZNF704, TRAPPC2L, PPIAL4F, RPS15, TUBA1B, RAC3, EIF3K, RPL13A, NDUFB10, COX4I1, RPS2, SAC3D1, YBX1, SLC2A4RG, F2RL3, TUFM, MT1B, RPS3A, FXYD1, LAMTOR4, PRELID1, NICOL1, KRT8, KIF18B, HSPB1, ATP5F1B, CHCHD2, NDUFB2, ALDOA, RAN, RPS14, RPL4, RPS26, UBL5, RPL7A, HSPE1, SUMO4, ALYREF, DCXR, EIF1AY, SAPCD2, HNRNPM, ROMO1, RPS19, POLR2L, SNORC, RPL37A, HAUS7, EIF3G, FBL, LSM7, RPLP0, PPDPF, RPS9, UBB, RPLP1, RPS16, ACTB, PTMS, TMSB10, ATP5F1D, DACT1, RPS5, NPB, RPL13, FASN, ACTG1, CYBA, NPM3, GSTP1, GADD45GIP1, PSMB4, TUBA1C, RPL29, SDF2L1, TUBB8, RPL38, BCL7C, CATSPERZ, PSMB10, NDUFS7, ZNRD2, HSPH1, RPS20, HES4, CYC1, PGAM1, RPL24, H2AX, CIMIP2A, RPS27A, RUVBL2, HSPA8, PLK1, MDK, P4HB, RPL3, ECSIT, RPS4Y1, SELENOH, COX7B, PTTG1, ATP5MGL, EIF4A1, RPL21, PABPC3, RPS17, APOC4, AP2S1, NDUFS5, GAL, HSPA1B, RPL36A, OST4, RPL5, MT1H, KDM5D, RPL18, CALR, NPW, PODXL2, HNRNPL, MZT2A, RPL27, SIVA1, RPS3, CTRL, EIF5A, NDUFS8, ID3, EEF1G, NACA2, MRPL23, TACSTD2, H4C5, MRPL51, LGALS1, IGFBP6, ATP5ME, PSMD3, NUDT1, PRR22, RPS15A, BLOC1S1, RPL35A, PRMT1, UQCRQ, EIF5AL1, H4C2, TPT1, ODC1, BMP4, NDUFA11, CNFN, H1-4, RPP21, RPS27, TRIM28, SRM, EDARADD, ACTA1, H2AC16, CDC37, RPL30, ATP5MC1, NAA38, RPL23, RPS6, ATP5MF, MYL6, LY6E, NDUFB8, POLR2F, RPS21, PPIH, CD37, TK1, NDUFA1, CDC20, CFL1, PSMA7, CKB, PTMA, RPS11, TUBB4B, RPS4X, COX5B, HSPA1A, TIMM13

Column: NIHMS339341-supplement-5.xls-bortezomib_downreg-Unnamed_3
Genes (367): SRM, KRT8, MZT2A, PDCD5, SELENOH, MYL6, ESPL1, GAPDH, CHAD, CALR, PODXL2, COTL1, NDUFS8, H4C16, PTTG1, SAP25, ATP5F1D, TONSL, RPS25, PSMB3, GSTP1, RAC3, NFKBID, ROMO1, KRT32, H2AZ1, KRT19, MCM5, UQCRH, RPS15A, HSPA8, NICOL1, RPS28, CHCHD2, UBL5, RPS3A, RPL26, RACK1, HNRNPCL1, KLHL17, CBX2, TMSB10, SPC24, H2AX, RPL36AL, ELOB, RPL10, MT1A, RUVBL2, RPL31, RPLP2, LAMTOR4, CDC20, GNB3, MRPS24, HES4, PFAS, TUBB8, RPS29, MIF, RPS21, RPL14, RPL12, FUS, LY6G5B, RPS8, MRPL51, TK1, BUB1B, HSPE1, FTH1, CTRL, DCXR, NDUFA13, RPS11, YJEFN3, LSM7, RGS2, PALM3, CHCHD10, P4HB, RTEL1, PRPS1L1, NPW, CDC37, RPS20, RPLP0, SNRPG, SLC43A3, HAUS7, CENPV, TUBA1B, MT1B, SUMO4, TRIM28, RPS10, GPR3, APOC4, ATAD3B, SNRPF, PRR22, PPIAL4G, POTEE, SNRNP70, ATP5MK, ODAD2, NUDT1, THBS1, CHTF18, ACTB, RPL38, RPL29, FBL, KIF18B, TPT1, RPS15, TMEM258, YBX1, IFITM3, HOXA4, ADIRF, DEFB105B, CIMIP2A, H3-5, MCM2, RECQL4, NME2, FASN, NDUFB7, XRCC6, ENO1, COPS9, NPM3, IGFBP6, MZT2B, EEF1G, RPL39L, RPL34, RPS27, EIF3K, NDUFB9, CFL1, METRN, TOMM7, AGRN, PSMB4, PABPC3, CDH24, RPL24, SIVA1, MYDGF, C12orf57, TMEM145, DPM3, USP9Y, RAN, LGALS1, PPDPF, LOC391322, EIF1AY, HNRNPM, SDF2L1, SLC1A3, LAG3, PPP1R14B, FAU, RPL35A, RPS14, PHF19, TUBB, RPL37A, CENPW, HNMT, RPS16, LDHB, COX4I1, S100A6, PGLYRP1, RPL4, TACSTD2, NHP2, ACTA1, RPL19, RPS17, PPIAL4E, RPL13A, OR52D1, ANP32D, NDUFB1, PPIH, FABP5, POLR2F, RPS12, UBC, WDR62, COX6B1, NDUFA1, HSP90AB1, ARHGAP33, PPIAL4C, RPL35, UQCRHL, ATP5ME, PSMB6, RPS4X, RPS4Y2, TUFM, ADGRF1, TUBB4B, EEF1D, RPS5, NDUFB10, RPL30, RPP21, RPL17, DHRS3, RPL3, COX7C, DPYSL3, ALYREF, NPM1, ATP5F1B, RPLP1, RRM2, MT2A, TUBA1A, TUBA1C, RPL39, UQCRQ, EEF1A2, RPL5, CRIP1, PSMA7, EIF5A, DDX3Y, CDCA3, GAL, RPS9, RPS7, AMDHD2, PGAM4, MT1H, COX7B, PTMA, RPL27, SNORC, MT1M, PRDX1, EEF2, RPS18, RPL7, ZNF326, NDUFA11, UBE2S, BOLA2B, RPS3, RPS6, RPL11, PSMB1, GLI2, RPL23, KCTD12, RPL21, PLK1, RPL13, SAPCD2, FANCA, RPL36A, KDM5D, WDR90, RPSA, PFN1, ARHGAP11A, TMA7, ATP5F1E, PSMD3, TRAPPC2L, NDUFS6, ATAD3A, ODC1, ALDOA, RPS2, RPL10L, LTB4R2, ATP5MF, H2AC4, HSP90AA1, ACTG1, SLIRP, H2AC12, BOP1, CYBA, CORO1A, NDUFA3, MRPS34, PPIAL4F, POTEM, COX5B, MRPL23, PIF1, H4C2, MYBL2, RPS4Y1, RPL41, RPL36, HSPB1, BLOC1S1, OAZ1, RPS27A, FKBP10, PSMD2, RPL18A, HNRNPL, PTMS, IL32, RPL18, RPL7A, HNF1B, PGAM1, ATP5MC1, FTL, EIF4A1, LTB4R, RPL8, H4C1, H2AC16, H4C5, PSMB10, EIF5AL1, SNRPD2, RPL28, POTEF, EDARADD, TRMT112, KRT7, BOLA2, COX8A, COX6A1, RPS19, CYC1, KRTAP2-4, COX6C, TM4SF19, RPS26, NDUFB8, NACA2, RPL10A, MRPL12, TIMM13, CKB, ZNRD2, UBB, NDUFS5, FOS, ATP5MGL, NAA38, RPS13, CENPM, PPIAL4A, COXFA4, NME1, GAPDHS, TPI1, NDUFS7, PPIAL4D, POLR2L, FXYD1

Column: NIHMS339341-supplement-5.xls-bortezomib_downreg-Unnamed_6
Genes (391): TBCD, ANKRD13B, CENPM, TMEM121, SPACDR, NDUFS7, DOK3, STARD8, H2AC17, CHCHD5, MEX3D, DDN, SOX18, ACOT7, CAMK1, H2AC20, KDM5D, NRGN, PLA2G10, BCAT2, YJEFN3, SLC43A3, NUDT1, PGAM5, TRAPPC5, RTEL1, ZNF704, TMEM145, ATAD3A, LTB4R, COPS9, DEFB105B, FBXL6, CDKN2C, PRR19, MAFA, MFSD2A, CHAD, SLC1A3, LOC391322, WDR62, PAFAH1B3, MUSTN1, SDF2L1, BICRA, HSPBP1, MDFIC, IRX4, FGFBP3, EPHB6, UQCC3, SPNS1, USP9Y, LTC4S, H4C1, FAM20C, CYB561D2, ZBTB45, FANCA, LRRC45, MT1M, DNLZ, RHOV, KLHL17, CD37, CACTIN, SAMD1, BCL7C, TONSL, H4C2, EXOC3L2, SNORC, GAL, ARTN, OXCT2, DAB2IP, CTXN1, TACSTD2, BRICD5, HES4, E2F2, CORO6, ZNF488, CATSPERZ, HNMT, TRIM14, CD320, SSNA1, ADAT3, CFD, LRRC26, ANKRD9, PGLYRP1, FUS, GP1BB, CCL26, H2AC11, LIPE, CTU1, KRTDAP, PWWP2B, REP15, BCL2L12, PTPRCAP, SRRT, RBM19, EPN3, LSS, TEAD4, GAPDHS, NXPH4, TEDC2, ADRA2C, RGS3, PRODH, DMBX1, PKMYT1, SLC71A1, ARHGAP33, SELENOO, LHX2, METTL26, FBXO44, ASB16, AMDHD2, AMH, CEMP1, ECSIT, KIF26A, MXD3, NTN1, NRTN, ADM5, HCN2, CCL16, MMP7, NMB, MAP1A, ARID3A, SAP25, GNB1L, CNFN, HOXA3, PASK, LTB4R2, CDCA3, SLC44A2, ICAM1, EGLN2, MBLAC1, NOL12, NAA38, PALLD, IGSF9, NKD2, JAG2, FZR1, DPM3, NICOL1, PBX4, POLD1, ATP5MF, RPP21, WNK2, ZNF775, BGLAP, CBARP, HR, GMPPB, ZNF414, DACT1, TESC, CRYBG2, PLAC8L1, DOHH, RRM2, WDR90, SCX, CCDC61, RPRML, SPC24, HOXA4, PRR7, KCNQ2, TNFRSF18, NDUFA3, STAC3, SLC68A1, TERT, CAPN15, SSBP4, ZNF326, PRG2, RDH5, PTH2, PRIMA1, PXDN, ZNF668, H2AC4, RAC3, NFKBIE, HAUS7, GABRD, CHCHD10, HTR7, C1QL1, KCTD12, SLCO3A1, RFX1, SNX8, RAD9A, ARHGEF10L, LLGL2, PSRC1, GPR137, CRELD2, TMEM201, GPR157, PIDD1, MRPL55, ATAD3B, NTHL1, FAM171A2, ENTPD2, HES6, THBS1, CD164L2, METRN, SMAD6, ZNF771, PFAS, IGFLR1, TNFRSF13C, E4F1, OBSL1, NFKBIB, MAP3K6, KISS1R, CTRL, SOCS1, SLX9, TRAPPC2L, TUBA4A, SUV39H1, AGTRAP, NRARP, EPHB3, FABP6, KIF7, SPEF1, ENHO, MRPL23, TEDC1, HCFC1, CBX2, RPS4Y2, IL22RA1, FJX1, H2BC15, HCN3, IMPDH1, NR2F1, CDH24, PRR12, ACTA1, EFNA2, HRAS, VWA1, SLC30A3, AGRN, SDC1, GLI2, SIVA1, EIF1AY, NMU, FZD2, CDC45, PRMT7, PRR22, RCOR2, KLHL26, CYP24A1, CHTF18, OSGEP, FGFR3, REX1BD, WDR4, HSPH1, ABTB3, SAPCD2, SH2B2, TELO2, PVRIG, SLC2A4RG, ZNF493, RTN4RL2, TP73, KLK14, GNB3, ETV2, KCTD17, MNX1, LIMK2, H4C5, ATAD3C, IL32, CCDC28B, H2AC16, PSMB10, CIMIP2A, MT1H, TTC22, MESP1, PALM3, TIMM13, PPP2R3B, SYCE1L, SLC29A1, H4C12, DDX3Y, ROMO1, NDUFB7, TMEM160, PIF1, NACC2, CDH22, MSX2, BSCL2, WRAP53, DUSP9, KCNAB3, RTN4R, APOC4, KRT32, UNKL, SLC19A1, SULT2B1, POU2F1, KIF18B, JOSD2, AQP3, INF2, DGKZ, NOVA2, MT1B, ANP32D, ANAPC11, F2RL3, RECQL4, NFKBID, TWIST1, IRGM, SOX4, LSM7, NPB, TRAF2, SAC3D1, BOLA2, DUS3L, KLK4, HSPB8, H2BC26, INAFM1, RPS4Y1, FXYD1, HSPA2, CCDC74B, TUBB8, ATP5MGL, F12, RADIL, MZT2A, PTTG2, PODXL2, RPL10L, TREX1, CHPT1, ZNF703, UCN, SUMO4, RTN4RL1, FZD1, LYRM4, PUS1, FGF22, CRIP2, SEPTIN1, CNTNAP1, HOXA6, CMTM3, CORO1A

Column: NIHMS339341-supplement-5.xls-bortezomib_downreg-Unnamed_9
Genes (384): RAD54L, FZR1, GABRE, DEFB105B, CD320, CD37, TMEM52, TRIM14, FXYD1, MCRIP2, NAGPA, LOC391322, RTEL1, PER1, RBPMS, E4F1, MESP1, RFX1, PHKG2, HOXA3, HOXA4, SNORC, WDR4, PIDD1, HSPA2, KCTD12, BMP4, FABP6, ETV2, PPAN, H4C2, ADORA1, NUDT1, ATP5MGL, ZNF784, PODXL2, GLI2, DBP, B4GALNT4, SUMO4, OR52D1, KRT7, RADIL, HSPA1B, TREX1, KLK4, NPB, DACT1, HNF1B, TONSL, BRICD5, GP1BB, TEDC2, DPM3, HBA2, SLC43A3, SNX8, GNB3, TESC, CAMK1, ADGRF1, NDUFB7, RASSF7, RPL10L, ANKRD9, EIF1AY, TEKT4, HES6, MEX3D, ENGASE, TMEM86B, PCSK9, NFIC, RPS4Y1, PWWP2B, ACTA1, IGFLR1, EFNA2, AGRN, REX1BD, ZNF771, CTU1, ZNF703, ATAD3C, TP73, COPS9, METRN, F2RL3, DDX3Y, SLC30A3, LHX2, STPG3, ARTN, H2AC4, LCAT, HBA1, ZFPM1, PGP, INKA1, HSPA1A, NUDT17, ZNF775, SAP25, ADAMTS2, GPR162, CEMP1, ZNF579, IL22RA1, TMEM201, IMPDH1, INAFM1, SOX18, FBXL6, PGLYRP1, TMEM121, AGTRAP, KIF26A, NICOL1, RTN4RL1, WASHC1, PASK, TTC22, PALM3, DOT1L, BGLAP, NFKBID, CDR2L, H4C11, WRAP53, PHLDB3, FGFR3, SAC3D1, KLHL17, LIPE, CTRL, HSPBP1, TERT, TEDC1, FMNL1, ADORA2A, CIMIP2A, CAMK2N2, MUSTN1, PLEKHG6, TNFRSF25, NACC2, TSPAN4, SOCS1, POTEM, OSGIN1, S1PR5, STAC3, CBX2, OXCT2, UNKL, EFNA3, SRRT, OGFOD2, LRRC45, ICAM4, SLC52A1, DNLZ, PLCXD1, MAP3K6, SLC26A6, MZT2A, SELENOO, H2AC12, PNPLA5, PRR12, PTPRS, LRRC26, CAPN15, MAFA, CNFN, AJM1, ICAM1, LSS, TRIM46, ZBTB45, MAP1A, NAA38, PUS1, WNT6, UAP1L1, ZNF668, WNK2, YJEFN3, TENT5B, GPR157, CCL16, DUS3L, TMEM160, PRSS53, APOC4, IKBKG, VN1R2, TMEM145, CORO1A, FAM156B, ATP5MF, ZNRD2, HRAS, CACTIN, UQCC3, NOVA2, IL32, NFKBIB, FOS, AMDHD2, KIF18B, AXIN2, SLC5A10, PTPRCAP, BCL2L12, ZGPAT, NOXO1, MSX2, E2F1, NOL12, IRF2BP1, KISS1R, SPNS1, AMH, TRAF2, SPEF1, USP9Y, PRELID3A, CTXN1, BOLA2, BICRA, SYCE1L, PGAM5, ANTKMT, GABRQ, ZNF488, PRR19, CHCHD10, MED26, RPS4Y2, RTN4R, SUV39H1, PPP2R3B, NDOR1, KLK14, CDH24, CACNB1, ARHGAP33, NKD2, ROMO1, PRG2, EGLN2, ATAD3A, GABRD, SLC17A9, WDR90, CHCHD5, NPFF, ENHO, AHDC1, SYDE1, PTH2, CBARP, HNRNPCL1, PSMB10, BCAT2, WTIP, LTB4R2, PCOLCE, NTHL1, ZNF414, PKMYT1, XYLT2, DOK3, ARHGAP27, SOX8, ABTB3, SCX, INSIG1, NDUFA3, MNX1, SDC1, RGS2, KDM5D, ANAPC11, RHBDL1, H2BC26, MVD, CRYBG2, LTB4R, GMPPB, NRTN, SAMD1, GNB1L, CIMIP2C, PRR22, FGF22, HAUS7, RPP21, PCYT2, PITX1, SEMA3F, SH2B2, H4C1, ECSIT, ADAT3, CHAD, HCFC1, JAG2, EME2, MYL2, CHTF18, H4C5, LRP3, NUDT8, RRM2, FAM20C, ZNF280A, FAM171A2, TNFRSF13C, RECQL4, IGSF9, MT1B, HAGHL, H2BC18, ADM5, FBXO44, TWIST1, H2AC20, RNH1, H4C16, SSBP4, HCST, HDAC10, PPFIA4, TRMT61A, CCDC28B, WDR62, SPSB2, FZD1, TEAD4, LY6G5C, TNFRSF18, SPC24, HCN3, SLC4A11, NMB, ADRA2C, GAPDHS, SDF2L1, RBM19, ANKRD13B, SMAD6, INF2, CELSR1, LIN7B, FDX2, LAG3, HES4, MIB2, IRX4, TELO2, EFNA4, KCNJ11, SH2B1, PRMT7, BOLA2B, TUBB8, DOHH, ZNF608, THBS1, RHOT2, PITX3, SIVA1, ATAD3B, ZNF142, RAD9A, MT1H, KCNQ2, D2HGDH, WDR24, TRAPPC5, GAL, MRPL55

Column: NIHMS339341-supplement-5.xls-bortezomib_downreg-Unnamed_12
Genes (227): ZNRD2, FLNC, LRRC26, OXCT2, MSX2, CNFN, CCDC61, CCL26, PLK1, NICOL1, BCAT2, MYL2, TREX1, DDX3Y, PIF1, LTB4R2, CHCHD10, H2AC16, HNMT, BOLA2, CCL16, EIF1AY, SNORC, HNF4A, RPL10L, PAM16, SLC68A1, SAC3D1, AP2S1, KCTD12, ATAD3B, NT5C, ANAPC11, TEAD4, TRIM14, TROAP, BAX, RGS3, ANP32D, HOXA4, MBLAC1, KLK4, DNLZ, CCDC28B, FAM50B, METRN, ECSIT, ZBED2, HES4, SDF2L1, NACC2, NFKBID, NTHL1, TRAPPC5, SAP25, RAC3, MRPL23, SIVA1, DEFB105B, ANKRD13B, IGFLR1, H4C1, PRR22, NFIC, FDX2, TACSTD2, SPNS1, H2AC17, ATP5MF, WDR62, KISS1R, LIPE, NFKBIB, GTSE1, STARD8, DHRS3, ROMO1, GPAT2, HOXA3, PRPS1L1, GNB3, CORO1A, ILDR2, RFX1, ESPL1, HSPA1A, PSMB10, POU2F1, OVOL2, GRK6, GABRQ, GPR157, INF2, ATAD3A, DOK3, SDC1, HSPA2, CENPM, PHF19, HSPBP1, TMEM121, AGO2, NMU, ARID3A, HRK, DPM3, AMDHD2, DHRS2, ATP5ME, CACTIN, H4C5, DUS3L, CIMIP2C, SAMD1, USP9Y, CAMK1, CLTB, PGLYRP1, TIMM13, SNX8, GP1BB, CRYBG2, COPS9, GLI2, FABP6, MYBL2, SPC24, MXD3, H2AC4, NOL12, EGLN2, LTB4R, RRM2, UNKL, TIMM17B, CTU1, PHRF1, LOC391322, PODXL2, AURKA, CHTF18, NKD2, RNH1, ZNF414, HRAS, H2AC11, SUV39H1, MRPL55, MRPL41, NDUFB7, DOHH, ALYREF, RBM19, IL32, WNK2, EXOSC4, RPP21, GNB1L, IGFBP6, UBALD2, MT1H, CBX2, KIF18B, KDM5D, GMPPB, TUBB8, FZD1, NMB, POTEF, ACTA1, NUDT1, SYCE1L, WWOX, HSPA1L, BOLA2B, OR51B5, GFOD1, PGAM5, NAA38, ANTKMT, PKMYT1, RPS4Y1, LRR1, PIDD1, CIMIP2A, HCN2, PDLIM2, RPS4Y2, TEDC2, CYB561D2, NDUFS6, PFAS, TEDC1, SCAND1, PWWP2B, ZNF488, CDCA3, H2BC26, SH2B2, PALM3, WDR4, FXYD1, OR52D1, LSM7, GAL, CATSPERZ, KIF7, NDUFS7, MAFK, HAUS7, TMEM160, INCENP, ARHGAP27, SLX9, GAPDHS, CCNF, ARTN, RTEL1, ATP5MGL, MBD2, APOC4, NPB, KRT7, CTRL, CLEC11A, BCL2L12, DNMT3B

Column: NIHMS339341-supplement-4.xls-bortezomib_upreg-Supplementary_Data_3_Upregulated_Genes_in_Bortezomib-resistant_Clones_values_are_log2_ratios_between_clone_RPKM_and_HCT-116_RPKM
Genes (571): ZFAND1, SHANK2, JAK2, IMMP2L, VPS13C, TBC1D8B, CTBS, ADSS1, FAM25A, CCDC91, TTC14, COXFA4L2, FAM221A, PAQR8, GXYLT2, STEAP2, DNAAF11, SLC22A15, CAB39L, PPM1A, ARSD, IQCH, ABHD13, NCOA7, CRYBA1, FBXO25, KRT80, YPEL2, ZNF33A, PDLIM3, GOLT1A, C9orf72, ATG2B, BANK1, SERPINB8, BACH1, ZDHHC21, CCDC68, H2BC5, ZNF567, MGLL, SCRN3, WWOX, SH3D19, ARMH1, SGMS2, PHF20L1, SCOC, TCAIM, MOSMO, NRSN2, CD46, ABCC3, CHSY3, PADI2, FBXL5, BMERB1, RAET1E, TGFA, TBC1D19, BCLAF3, FEZ2, LAMC2, RABGAP1L, CCPG1, CYTH4, AK9, CALCOCO1, HLCS, ABCA5, PCK2, EBF4, SLPI, XRN1, FYN, TRHDE, PLEKHB1, TMEM61, LAMB3, FCHO2, TCP11L2, UBL3, ARHGEF3, ROPN1B, GKAP1, EGR2, LTN1, CCDC126, FBXO32, FAM110C, OTUD1, PLCB1, PADI3, PROS1, ING4, GRB10, SLC25A27, PREPL, TC2N, DORIP1, SPX, ZDBF2, CD58, RUNDC3B, NT5E, TP53INP1, CR2, C1orf116, KLRC3, ZCWPW2, AHCYL2, MIER1, DSC3, CASP8AP2, PSORS1C1, TLE6, IDUA, PLCB4, LPP, MERTK, CCDC112, NOL4L, AGPAT4, ZNF17, F8, MEF2A, KIF13B, ZNF280D, ASPH, ANKRD26, CASP4, H1-2, ARID4A, AADAC, SYT1, TMEM200A, WDR72, ALG10B, NT5C3A, DOCK3, SGK2, RET, CD55, NMI, SYNPO, NPNT, TTC39C, CALCRL, KLRC4, DIAPH2, ZNF416, TOX2, TSC22D3, BBOF1, ATOSA, LAT2, ZNF655, KLF11, ZNF274, EDEM3, SENP7, UBE2Q2, ZNF558, WDR44, HYAL1, AHNAK2, ACTA2, PRPH, WWC3, LIPH, MBLAC2, HLA-DRA, KIAA0040, STN1, CXCL2, CD33, MYCL, ACSS2, VAMP4, RNF14, ZNF302, KLF9, ZMYM2, PAQR5, GDPD1, DENND4A, SH3YL1, MOSPD2, CLGN, PDE2A, SUGCT, SAMD3, EGR3, ZFP2, PLTP, BEX2, SLC10A5, TMEM67, USP8, HSF4, SMCO2, L1CAM, MAT1A, CHAC1, MAML3, METTL25, MSRA, SCG2, TRPC1, SPATC1L, FHL2, CYBRD1, VPS8, LACC1, TBC1D5, LPIN2, ATG4A, LRMDA, ELOVL7, ACSM3, GSDMB, GLDN, CSGALNACT2, KCNQ1, PARP9, PTGS2, BCAS3, TPK1, WDR45, AKAP7, KLK10, CLTRN, H2AC6, DPP4, TTLL1, SERPINA5, SYCP2L, C7orf25, RRAGB, USP45, SHC2, ZC2HC1A, EPB41L5, ABCA1, CORO2B, HLA-DPA1, CYP4V2, FAAH2, CCDC191, KDM5B, GPR137B, RETREG1, ENSA, CFAP92, EHBP1, SLC1A4, PLSCR4, VPS13A, E2F5, CXCL8, TCTN1, CAMK2D, THSD4, PTPRM, LRRC39, SAMTOR, LMBRD1, SMIM8, ULBP1, PLOD2, SLC46A3, DYNC2LI1, SWT1, SLFN5, SLCO1B3, TMEM178A, FGFR1OP2, HMGN5, RGS6, PABIR3, PKIB, DUSP1, ZMYM5, SERPING1, IFRD1, RUNX1, DMAC2L, MCF2L, CAPRIN2, SLC27A6, FHIT, SLC2A13, NR3C1, KLK7, RAD17, ZNF181, CTHRC1, SLC41A2, HLA-DRB1, CGREF1, MYH15, RBCK1, CAST, PON3, TARBP1, IGIP, ANKRD29, LRAT, TMEM182, ZNF658, TRIQK, LCN2, CSNK1G3, GPR137C, CNTN1, PTPDC1, HOXB2, KIZ, GARNL3, DHRS12, SPEF2, COG5, MXI1, SPOCK3, HKDC1, PCMTD2, CCDC186, WASF1, BTC, ZNF83, PDK1, SESN2, TLCD4, H3C6, PGAM2, LRP1B, YPEL5, JMY, PRF1, FOSB, ARAP2, ATF3, FAS, OPTN, STOX1, CD22, GGACT, TMEM17, STAU2, CASD1, KLF14, CD47, CYP2E1, C9orf85, TFPI, ATP7A, PRICKLE4, CLIP4, FHL1, TMEM106B, LAMP3, TEX9, RBM41, KLHL2, TMEM170B, ICA1, SLC7A11, CPQ, ZBTB1, CYLD, PDCD4, UBE2W, NRP1, RUFY3, CTSO, THBS3, OVGP1, CALB2, B4GALT6, TMEM117, BEST1, RPGR, VSNL1, PLAU, RIGI, ZC4H2, GCNT3, TTC13, KLC4, SLC2A12, NR4A2, BST2, ASNS, RNF182, SKAP1, SLC43A1, BLTP1, SERPINE1, CCDC92, DEGS2, FUT8, KLRK1, TSPAN1, ZNF711, ITGAX, SLC44A3, SPTSSB, NAV3, CA13, FAM241A, CRBN, MARF1, NBEA, AHI1, DMGDH, REEP3, CYP2U1, TMEM41B, TMLHE, PCBP3, NAT16, LGALS2, ZMAT3, C1orf226, PCMTD1, ZNF473, ZNF350, DEPDC4, MYL5, IFIT2, REPS2, ETFRF1, CREBRF, BACE1, ARB2A, MGAT4A, DEPP1, C1orf54, KLK13, BIVM, MMP28, DNAJB9, NIPSNAP3A, DPYD, FAM13B, CD70, MATN2, JUN, DEPTOR, PARP8, AMN1, ARRDC4, CDK19, VEGFA, KLHL24, NFIB, VPS54, CEP112, AGO4, DCAF17, TRAPPC6B, RBL2, CRYBG3, SMIM14, GJB4, SPAST, ZNF138, SUMF1, KRCC1, MTRES1, ACBD4, BIRC3, SPIN3, JHY, IDI2, NGEF, UGGT2, CCDC183, MDGA1, RCOR3, XK, KDM7A, LARP1B, PRRG1, ABLIM2, CLCF1, NIPAL2, RNF128, IL20RB, BAZ2B, DIPK2A, SMPDL3A, P4HA1, NABP1, HGSNAT, KLK5, ARFGAP3, ANTXR2, EXD3, ORAI3, BEX4, NEBL, FGF9, NUP62CL, NAPB, SLC15A1, TMEM86A, TBCEL, ETV1, SMIM19, KLK6, FBXL17, CEP290, ZNF226, SNX16, ANKRD24, ZNF211, INSIG2, LEMD1, SELENOP, DGAT2, ZMYND11, C1RL, LYRM9, INPP1, NIBAN1, PLAC1, SH3BGRL2, MXD1, CCN2, UACA, NHLRC3, MICAL2, LIG4, SEPSECS, POGLUT1, ALDH5A1, MIA2, CDKL3, VAMP5, KLHDC7B, MAP2, ABCA3, MALT1, RB1CC1, PPP1R21, CCDC146, TMC4, SOS2, ADPRM, COL4A5, LYRM2, ANKRD12, IFT74, KLRC2, TMEM87B, APBB2, FOLR1, PLD1, ZNF268, XYLT1, GPM6A, ITGA2, C17orf100, ENPP5, CREBL2, MANEA, ERO1B, LURAP1L, PIGN, PSTK

Column: NIHMS339341-supplement-4.xls-bortezomib_upreg-Unnamed_3
Genes (646): FXYD3, MINPP1, SPOCK3, ZC2HC1A, PTGS1, ERMAP, ARB2A, P4HA1, DEGS2, GLCCI1, SGK1, ELMOD2, PROS1, CEP290, BEX2, COL4A5, TRAPPC6B, LCN2, BATF2, ERLEC1, SELENOP, STN1, STAU2, CYP2U1, BFSP1, CD55, SLC10A5, GPR137C, SH3D19, NMRK1, TMEM87B, SCP2, IDI2, MXD4, CD47, TCTN1, ZFYVE28, PABIR3, CLK1, RUNX1, SCOC, SERPING1, SLC2A12, REEP3, CREBL2, FBXL5, CCDC112, FBXL17, DNAAF4, LURAP1L, TRPT1, MYOM3, TMEM182, ZNF436, LRMDA, ACSS2, PLEKHB1, FIBCD1, ST7, SUSD2, BACE1, PWWP3B, ZNF83, ARRDC4, RBM41, TFPI, EDA, DIAPH2, ABCC3, SATB2, KLRC3, NGEF, JHY, LRAT, WDR44, UBE2Q2, ORAI3, IGIP, IRF9, ZFP2, SLC44A5, PLEKHA5, RHOT1, RORC, INPP1, CA13, ARHGEF28, ST6GALNAC2, GRB10, APOBEC3G, BBOF1, TTLL1, RB1CC1, PRF1, STEAP2, SHANK2, MC1R, NKAPD1, OSTM1, PSPN, SLC22A15, PAQR8, RUNDC3B, FAM221A, SNTB1, GALNT9, NAV3, CASD1, LOXL4, PDK1, GALNT3, BACH1, N4BP2L2, SH3BGRL, MATN2, TTC13, FYN, ARHGEF3, PLLP, SLC27A6, PARP9, YPEL2, ADPRM, ARAP2, ABCA3, ZNF302, SLC1A1, H2BC5, MTRES1, DNAI3, LYSMD2, ITGAX, WASF1, CSNK1G3, DPH3, FGFR1OP2, HLA-DPA1, KLRC4, SLFN5, XK, ZC4H2, BCL6, ABCA5, TGFA, FOLR1, GCOM1, CNTN1, NT5C3A, PCMTD1, KDM7A, ACYP2, ENPP5, ELAPOR2, RBM24, TTC39C, PLCB1, CASP4, PDK4, ELOVL7, CAB39L, TRHDE, REPS2, HMGN5, COL13A1, ZMYM5, ZMAT3, DMGDH, ZFAND1, MTIF3, SCRN3, FAM241A, SERPINF1, ICA1, CAST, GPR137B, NIPAL2, SNX16, ZNF644, MIER1, RIGI, PLSCR4, GSN, FEZ2, SUGCT, CD46, OTUD1, SMIM8, SLC43A1, ZNF268, CYS1, SMIM19, ERO1B, ARSD, USP46, FAM110C, IFRD1, DMAC2L, PTPDC1, SLC1A4, PARP8, TNFSF18, STIM2, AFTPH, MYH15, OPTN, UGGT2, SPX, PADI3, ALDH5A1, F8, CDKN2B, DGAT2, SLC44A3, BEST1, TSC22D3, FUT8, BMPR2, ZCWPW2, TNIK, PCBP3, PNPLA8, ADD3, BMERB1, NAALADL2, GCH1, PREPL, KCNQ1, ZBTB1, TESMIN, KDM5B, LARP1B, B4GALT6, C1RL, SYT1, VWA5A, DDIT4L, PGAM2, MFAP3L, ANKRD46, LAMC2, ZNF226, MSL3, NHLRC3, SMPDL3B, EGR2, TTC33, HLA-DOA, RET, DLX4, DYNC2LI1, SERPINA5, SLPI, CCPG1, MISO1, DPYD, POGLUT1, VGLL4, SERPINE1, ULBP1, ZNF16, EBI3, LAMP3, ACR, DNAJB9, SUMF1, SCG2, KLRC2, IRF2, CALCRL, MOSMO, KIAA0040, ARID4A, CDK17, TRIM4, CCDC191, KLHDC7B, KLF11, TEX9, WWC3, IFT74, FGF18, GGPS1, DNER, PANK1, KLRK1, HSPBAP1, JCAD, EPM2A, MORN5, TRIM23, SKAP1, TMEM254, DUSP6, PCCA, ZNF322, CTSO, TIPARP, APH1B, MEF2A, BIVM, ACTA2, SPATA7, PLEKHA4, ARMCX3, MXI1, NUP62CL, CRBN, UBL3, SHC2, GJB4, CD58, CYP4V2, SH3YL1, AKAP7, NPNT, STOX1, WDR72, HGSNAT, UBE2W, ASNS, FHIT, DHRS12, KLHL24, VSNL1, CCDC91, DOCK3, KLK6, AMN1, TMEM17, EBF4, CD74, CEP112, GARNL3, PML, CLGN, ATP7A, RRAGB, H2AC6, RWDD2A, AK9, UST, TRPC1, MLF1, TCP11L2, KAT2B, SWT1, MGAT4A, BKGD, WDSUB1, BEND6, C1orf54, RBKS, YPEL3, TRIQK, INPP5D, FAM161B, CDK19, FCGRT, WWOX, CFAP92, LVRN, EHBP1, LMBRD1, IDUA, TC2N, LGALS2, PIGN, ARFIP1, IFIT2, GSDMB, IMMP2L, ZNF211, BEX4, REEP2, SMARCA2, DEPDC4, SGPP2, CRYBG3, GSDME, TMEM67, F10, KLF14, DNAAF11, SEPTIN6, LEMD1, ARL4A, LYRM9, ENSA, SMIM14, DGLUCY, HLA-DRA, MSRA, HLA-DRB1, PPP1R3F, PDLIM5, MBD5, NTNG2, PTGER1, METTL25, IKBIP, APOD, HLF, LIG4, SPTSSB, EGR3, CLVS1, SLC15A1, FAAH2, SAMTOR, VPS54, XYLT1, LPXN, ABLIM2, TOX2, COL17A1, PPARA, CAMK2D, HBEGF, RCOR3, TLE6, SEMA3C, TBC1D19, LIPH, SPARC, ZNF350, ARFGAP3, SGMS2, E2F5, ZNF641, L1CAM, BCLAF3, CCDC146, GEM, MANEA, LRIF1, SYNPO, PNRC1, TPPP3, PLD1, SENP7, TSPAN31, TBCEL, TMC4, TMOD1, NT5E, QRFP, SMPDL3A, SAMD3, CPQ, SOWAHB, ETV1, ATG4A, PAQR5, ARSG, EXD3, CREBRF, PDE2A, EXOC1, KLK10, SPATC1L, TMEM61, TLCD4, TNFAIP8, FGF19, LYRM1, ATOSA, PTGDS, CYBRD1, TP53INP1, FCHO2, FAS, KLRC1, PKIB, FGF9, TMEM41B, SLC2A13, MMD, ZNF654, BCAS3, RNF182, MIMS2, TSPAN1, OVGP1, CLIP4, ANKRD29, TNFRSF10C, CIRSR, H3C6, ZNF473, SLCO1B3, MIA2, TICAM2, KNG1, KIZ, ACSM3, PHF20L1, SERPINB8, NEBL, SOS2, TMEM132B, NMI, CDKL3, RNF14, PDCD4, NIBAN1, NFIB, MCF2L, NIPSNAP3A, SPRY1, LZTFL1, BST2, TCAIM, CCDC68, ILDR1, SERPINA3, CSGALNACT2, TMLHE, CD22, TMIE, OGDHL, TMEM200A, NRP1, SIRT4, GDPD1, SMARCA1, CR2, GNG13, THSD4, RAB37, EDEM3, KLK5, C9orf85, VPREB3, YPEL5, VAMP5, VAMP4, COG5, CD109, GPRASP2, MAT1A, MBLAC2, GPR153, CRACDL, C7orf25, TCN1, GKAP1, ZMYND11, VPS8, CORO2B, JAK2, RWDD3, PDLIM3, KRCC1, ZNF280D, APOBEC3H, MOSPD2, RAD17, KLF9, DES, TMEM106B, NBEA, NAPB, SLC41A2, RRM2B, ARL15, RGS6, SH3BGR, LEPR, IL20RB, PLAU, GPM6A, SYNE2, CCDC126, CD59, FBXO32, MAML3, ETFRF1, GLDN, ABCA1, ABCG1, CLTRN, PSORS1C1, COXFA4L2, FAM149A, NR4A2, GLRX, MERTK, BHLHE41, OLFM2, DEPTOR, NCOA7, ABHD13, ACE, PPP1R21, ZDHHC21, PADI2, CTBS, BANK1, VEGFA, PSTK, DEPP1, ZNF837, MAP3K5, KLK7, FBXO25, MXD1, PPM1A, AP1S2, PDGFC, CHAC1, MICAL2, H1-2, PRPH, PLAC1, TMEM117, LAT2, RNF128, TBC1D8B, SATB1, KLK13, FHL1, ACBD4, AHCYL2, ANTXR2, ZNF181, TMEM266, EPB41L5, RETREG1, PRRG1, WARS2, CTHRC1, CCDC92, CPNE8, ANKRD12, ARHGEF6, DTX3L, LTK, ING4, ZNF804A, DNAJC12, SESN2, PCMTD2, CHSY3, TRAPPC6A, KNDC1, ADSS1
